Paper: PMC6169916
Source: Rummagene, which extracts columns of genes from supplementary tables. Genes are given as human symbols even where the study used another organism, and not in the table's order.

Column: pone.0204960.s006.xlsx-Feuil1-Unnamed_1
Caption: motifs only those that applied to the 83 differential genes. These are displayed in **S3 Table**  Motifs and transcription factors associated with the 78 differential genes (MotifMap analysis).This table presents the results of the MotifMap system analysis using an FDR of 0.1. The motifs, their location with respect to the start codon and their location in the genome, as well as the predicted TFs and their Bayesian Branch Length Score (BBLS) are given for each gene (identified by their NCBI Reference Sequence) whose expression was significantly statistically expressed in this study.(XLSX)  Click here for additional data file
Genes (82): CD34, FOXC2, NOD2, SMAD3, TNFRSF10B, LRRC2, TNFRSF10A, IL33R, ADAMTS1, PLXNB2, FBLN5, ANXA3, EPHB4, PLA2G4C, ITGA4, BIRC6, HGF, PMAIP1, PTK7, HRH2, STYK1, VEGFA, HRH1, CXCL12, BIRC5, SLIT3, CXCL2, CASP10, PDGFB, LTA4H, ERBB3, SKI, IL6, COL4A1, FGFR1, TIE1, NRP2, FLT4, SELP, PTGS2, COL4A5, BAX, ERBB2, EPHB1, TNFRSF18, CASP8, LRRC17, CSF2, INSR, PLXNA4, LTA, NFKBIB, LYVE1, DDR1, ROR1, A2M, ANGPTL4, NR3C1, CXCL10, PLXNB3, CASP3, BCL2L11, TEK, PLA2G1B, TNFSF10, EPHB2, VEGFC, BDKRB2, PLXND1, SLIT2, BBC3, CD44, BIRC2, TFRC, CXCL8, FAS, ANGPTL2, GUSB, ANGPT2, KIT, PIDD1, FN1

Column: pone.0204960.s006.xlsx-Feuil1-Unnamed_3
Genes (41): SOX4, REL, ATF3, NR1H4, STAT1, TCF12, NFE2L2, NFKB1, CTCF, STAT3, STAT4, SOX10, FLI1, NFE2, KLF12, TAL1, RELA, FOSL1, CREB1, NR4A2, NR4A1, ETS2, TEAD1, YY1, TP53, CTF1, SF1, MYC, STAT6, TGIF2, TCF4, ATF1, USF1, HNF4A, SPI1, RFX1, TCF3, MAFA, PCBP1, TF, GLI3

Column: pone.0204960.s007.xlsx-Feuil1-S4_Table_Complete_list_of_the_47_transcription_factors_associated_with_the_49_differential_genes; pone.0204960.s009.xlsx-Feuil1-S6_Table_Occurrences_of_predicted_TFs_per_day_per_time_window
Caption: the end, this resulted in 47 distinct associated TFs retrieved from this database (see **S4 Table**)  Complete list of the 47 transcription factors associated with the 49 differential genes.The names, descriptions and Swiss-Prot IDs of the 47 TFs predicted from the 49 differential genes using the MotiMap system are given in this table.(XLSX)  Click here for additional data file
Genes (47): FLI1, NEUROD1, STAT3, SOX10, NR3C1, TCF4, SOX4, PURA, HNF4A, NKX2-1, YY1, TFCP2, SPI1, ARNT, NR4A1, ZNF143, STAT1, RFX1, STAT6, USF1, NR4A2, SF1, CTCF, REL, TEAD1, TCF3, NR1H4, MYOD1, NR0B1, MYC, ETS1, FOSL1, PCBP1, STAT4, TAL1, NHLH1, ESRRB, MEIS2, NFKB1, JUN, MAFA, KLF12, MEIS1, NR1I2, ETS2, TGIF2, TP53

Column: pone.0204960.s005.xlsx-Feuil1-Unnamed_1
Caption: at least 1 and an FDR level of 0.1. These motifs are given in **S2 Table**  Motifs and transcription factors associated with the 301 measured genes (MotifMap analysis).This table presents the results of the MotifMap system analysis using an FDR of 0.1. The motifs, their location with respect to the start codon and their location in the genome, as well as the predicted TFs and their Bayesian Branch Length Score (BBLS) are given for each gene (identified by their NCBI Reference Sequence) whose expression was measured in this study.(XLSX)  Click here for additional data file
Genes (276): DIABLO, ADAMTS1, PLXNA2, NFKB2, BIRC6, GAPDH, LRRC17, RSU1, CACNB4, ACVR2B, BID, TNFSF15, RIPK2, GRN, ERBB3, EPHA4, PEA15, PLXNB3, BAK1, SLIT2, ACVR1B, COL18A1, IGF1R, CSF2, CASP6, TNFRSF1A, PDE4A, CD38, SELE, ALOX5, PLCD1, CDH5, NOD2, CCR4, BIRC5, CASP2, BDKRB2, SLITRK6, FOXC2, CD40, ANXA3, HGF, XIAP, MET, GFRA1, PTGS2, EDIL3, BCL10, CASP7, SMAD7, FGF1, LRRC2, CXCL11, DDR2, PDGFRB, PASK, CHUK, PLCG2, TGFBR2, BIRC3, BCL2L10, PLXNA4, PECAM1, CARD9, TEK, IL15, FBLN5, FGFR4, PROX1, COL4A2, ENPP2, NR3C1, ANGPTL2, PLXNA1, EPHA5, CD34, PIDD1, LTC4S, FGFR3, ADRB1, MCL1, PTGIR, IRAK1, TNF, ACVR2A, ACVRL1, CASP3, TIMP2, LRR1, HMOX1, HIP1, PTGS1, BCL3, TNFRSF18, LTB4R2, CASP8, REL, IFNB1, EGFR, MDK, BCL2, BCL2A1, BCL2L13, NLRP1, IKBKG, CCN2, PLXNB2, TIMP3, ANXA5, NRP1, ROR1, IL33R, BMPR1B, BCL2L11, IL2RB, DDR1, ANG, SELP, CCL5, CEACAM1, CARD6, ACVR1, CSF3, CXCL12, CYSLTR1, TNFRSF1B, RELA, PYCARD, IL12A, ANGPT1, DAPK1, ITGB3, PLCB2, LTBP1, MAPK3, NFKBIE, BAD, EDN1, HRH2, ERBB2, ANGPT2, COL4A1, INSR, TBXA2R, IL1R1, NFKBIA, NRP2, IKBKB, C3, ITGAV, BIK, FLT1, BNIP3L, MC2R, VEGFB, SMAD3, ACE, CACNA2D1, VCAM1, THBS1, TYRO3, TGFA, NFKBIZ, PLXNA3, AMOT, PGK1, SEMA3F, PLXNB1, ANXA1, LMTK2, HEY1, NOD1, BIRC2, LRRC28, MERTK, TIE1, STAT3, EPHB2, ADRB2, COL4A5, NFKB1, ACTB, PMAIP1, TBK1, BCL2L1, FLT4, MST1R, HSPG2, EPHA2, ITGB1, FN1, PLCB4, CASP9, BDKRB1, LTB, FAS, IL6, CRADD, TFRC, BHLHA15, DEDD2, BBC3, PTGFR, IL1A, NFKBIB, BCL2L2, IFT57, TBXAS1, EPHB1, B2M, APAF1, THBS2, CD68, CXCL8, PDE4B, MAPK1, PDGFB, CCL2, ANGPTL4, SERPINC1, KIT, CSF1, ANGPTL1, RELB, CXCL2, MMP2, TNFRSF25, MAPK8, TNFSF13B, IKBKE, LTA, CASP1, BOK, ADGRB1, ITGA4, STYK1, HRK, MAPK14, FGFR1, NFKBID, PDE4D, FST, LTB4R, ICAM1, TNFRSF21, RIPK1, SLIT3, VEGFC, HTRA2, PLA2G5, KDR, PLCB3, EPHB4, CD44, BMPR2, PLCG1, VEGFA, PLA2G1B, TGFBR1, PTK7, LTA4H, LYVE1, EPHB6, LTBP4, PTGIS, A2M, ECE1, VASH1, CXCL10, IL18, TRADD, PTAFR, VEGFD, AXL, BAX, DEDD

Column: pone.0204960.s005.xlsx-Feuil1-Unnamed_3
Genes (61): NR6A1, YY1, TEF, PCBP1, ATF3, NFE2L2, STAT1, GLI3, MYEF2, NR1H4, GLI1, FLI1, TEAD1, TFAP2A, MAF, LTF, HSF2, TGIF2, CREB1, TBX5, TRIM63, TFAP4, ATF1, RELA, NFKB1, REL, ETS2, SMAD3, ATF2, TP53, TAL1, NR4A2, ATF4, NR2C2, ZEB1, STAT4, TCF12, MYC, SF1, STAT3, STAT6, RFX1, CTF1, ESR2, NR4A1, TCF4, NFE2, KLF12, SOX10, SPI1, TF, FOSL1, TCF3, USF1, CTCF, HNF4A, EBF1, SRF, ELSPBP1, SOX4, MAFA

Column: pone.0204960.s004.xlsx-Feuil1-S1_Table_Complete_list_of_the_49_differential_genes_found_in_the_43_clusters
Caption: resulted in 43 final clusters, which contain 49 of the 78 differential genes (see **S1 Table**)  Complete list of the 49 differential genes found in the 43 clusters.The names, descriptions and Swiss-Prot IDs of the 49 statistically differentially expressed genes (determined by the GPR model as previously published in [7]) found in the 49 clusters of temporal expression are given.(XLSX)  Click here for additional data file
Genes (49): INSR, CASP10, CXCL12, CASP8, COL4A5, SLIT2, ADAMTS1, PTGS2, TIE1, TNFRSF10A, TFRC, PDGFB, PIDD1, PLXND1, PLA2G4C, CASP3, NRP2, BIRC5, BAX, VEGFC, COL4A1, CXCL8, CXCL2, SELP, KIT, EPHB4, CD34, ANGPTL4, ANGPT2, HRH2, ANXA3, PLXNB2, LRRC17, ITGA4, PLXNB3, BIRC6, FOXC2, PLXNA4, BDKRB2, HGF, LTA4H, PTK7, CSF2, ROR1, FBLN5, CXCL10, PMAIP1, FGFR1, SMAD3
